Gene lists read by software from the paper's tables and supplementary files (Rummagene). Names were converted to human gene symbols, whatever the organism studied; row order is not kept.

Genes (38): FAN1, XPC, ERCC6, POLE4, MLH1, BRCA1, APEX1, BRIP1, REV3L, FANCI, RIF1, MGMT, FANCD2, XPA, EXO1, WRN, REV1, NUDT2, RAD51, BLM, APAF1, BUB1B, SMC6, BUB3, HELQ, PARP1, RAD1, POLH, ERCC4, RAD54B, BARD1, POLK, UNG, TDP1, FANCM, PARP2, MUS81, LIG4
Column: pone.0258269.s001.xlsx-Strains_and_alleles-Human_ortholog
Caption: ENA Study Accession Numbers ERP000975 and ERP004086 with ENA sample IDs annotated in Supplementary **S1 Table**  Strain and sample description.Details of C. elegans strains used in and sequencing samples of this study. For sample description unless stated otherwise primary whole genome sequencing data were deposited (Filtered VCF files) in Volkova, Meier et al., Nat Commun. 2020 (Supplementary Data 6 file collection) [1].(XLSX)  Click here for additional data file

Paper: PMC8494335
